Paper: PMC10547262
Source: Rummagene, which extracts columns of genes from supplementary tables. Genes are given as human symbols even where the study used another organism, and not in the table's order.

Column: Supplemental_Table_S2.xlsx-Sheet1-Unnamed_1
Caption: classes in Hi-C data from the GM12878 human lymphoblastoid cell line (Supplemental Fig. S2D–F; **Supplemental Table S2**)
Genes (147): ZBTB33 RAD51 TRIM22 SPI1 HDAC6 CTCF YY1 RFX5 TCF12 MXI1 SIN3A IKZF2 E4F1 ZNF207 SMC3 BCLAF1 NFXL1 REST DRAP1 PBX3 SP1 RBBP5 CHD2 POLR2A ZNF24 TBL1XR1 CEBPA NFIC FOXK2 ZNF217 MAX NFATC1 UBTF BATF TBX21 ZFP36 BMI1 ZBTB2 MTA2 SREBF1 NR2F1 IRF5 IRF4 DPF2 CHD1 SREBF2 EP300 NRF1 ATF3 NR2C1 EGR1 NBN STAT5A MYB IRF3 TBP SMAD1 HSF1 HDAC2 ZMYM3 ETV6 HCFC1 CEBPB ZBED1 RXRA ATF2 PKNOX1 CREB1 ARID3A ZSCAN29 NFYB E2F8 ATF7 MEF2A STAG1 JUND FOS SMARCA5 CREM MYC ZNF687 TCF3 TCF7 MED1 CEBPZ MAZ BCL11A NIPBL SIX5 CHD4 USF1 PAX5 ZEB1 MEF2C BATF3 MAFK ELF1 BHLHE40 NFYA BACH1 IKZF1 SRF ZNF592 NFATC3 SMAD5 TSC22D4 RUNX3 BCL3 ESRRA E2F4 EBF1 PAX8 ZNF143 TARDBP ZNF18 TP73 GABPA ELK1 MLLT1 PML ZNF597 RAD21 RELB CUX1 ZNF384 RELA POU2F2 RCOR1 CBX5 SUZ12 USF2 TAF1 FOXM1 MEF2B CBFB STAT2 ZBTB40 ETS1 MTA3 GATAD2B SKIL ARNT YBX1 STAT1 ASH2L KLF5 JUNB

Column: Supplemental_Table_S1.xlsx-Sheet1-Unnamed_1
Caption: performed our analysis on Micro-C data from WT mESCs (Fig. 1C; Supplemental Fig. S2A,B; **Supplemental Table S1**)
Genes (181): TFE3 SMAD2 PCGF2 HDAC1 WAPL FLI1 TET2 PKNOX1 SIM2 TBR1 TMPRSS4 ESRRB GATA6 PRDM14 MTA2 RBBP5 RARA KMT2D SSRP1 ZIC3 MBD4 SMC3 HOXB4 STAG2 TAF3 NFYB CTNNB1 ISL1 MED12 RCOR1 TOP2A RNF2 GTF2B SIN3A THAP1 DPF2 ZC3H11A MECP2 TCF12 ZBTB2 PCGF1 DPPA2 CBX8 HES5 ZIC2 NCAPD3 CHD2 FGFR1 MYOD1 ZMYND8 GABPA WDR5 RYBP HDAC2 PRDM4 SS18 EP400 PRDM15 TGIF1 BTAF1 DZIP3 GATA3 MCRS1 CBX2 STAG1 SMARCC1 MED1 SMAD4 MED23 DDX21 NANOG CDK8 CHD4 NRF1 HCFC1 TRIM28 UTF1 LDB1 DIDO1 CBX7 SMAD3 CDK9 SALL4 TGIF2 MTA3 KLF4 SMAD1 ELL3 NEUROD1 HEY1 BAP1 SP5 MAX MBD3 DPY30 PCGF6 KDM4C REST YY1 NFYC DPPA4 CBFA2T2 SMC1A KDM2B CBX6 E2F1 FOXH1 INO80 MTA1 POU2F1 ZNF414 EZH2 KMT2B CREBBP USF1 THAP11 EED TBXT EPOP AEBP2 TBP NIPBL NSL1 SUZ12 MTF2 SP1 ETV5 TET3 TFAP2C SMARCA4 ASH2L CBX3 CHRM2 MYC CDX2 CHD7 KLF5 TET1 SOX17 KDM4B RAD23B AFF3 SINHCAF ZBTB11 MAFK ZNF143 KAT8 HEXIM1 ZNF296 TAL1 SPI1 SETDB1 HTATSF1 NR5A2 POU5F1 BRD4 SOX2 ATF7IP SALL1 BRD2 SUPT5H KDM4A TAF9B ARID3A KDM1A POLR2A OTX2 EP300 CTCF NFYA RAD21 DNMT3B GLI2 JARID2 CBX5 SP3 SAP18 FOXA2 TP53 NCAPH2 TCF3
